Paper: PMC7345962
Gene lists read by software from the paper's tables and supplementary files (Rummagene). Names were converted to human gene symbols, whatever the organism studied; row order is not kept.

Column: BMRI2020-3575038.nxml--Items
Caption: Survival analysis is shown in **Table 2**  Univariate and multivariate survival analyses of the ARMCX familyARMCX1LowHighARMCX2ARMCX3ARMCX4LoARMCX5ARMCX6
Genes (6): ARMCX1, ARMCX2, ARMCX3, ARMCX4, ARMCX5, ARMCX6
